Paper: PMC2978717
Gene lists read by software from the paper's tables and supplementary files (Rummagene). Names were converted to human gene symbols, whatever the organism studied; row order is not kept.

Column: pone.0015506.s005.xls-NME_Interacting_partners-Homo_sapiens
Caption: interact with NME1, NME2, NME3, or NME4, 44 had a homolog in sea anemone (**Table S1**)  BLASTP hits of human NME partners against starlet sea anemone sequences. Partners of human NME proteins were listed from NCBI Entrez Gene interaction information. BLASTP hits were considered significant for e-values lower than 10− 10. Accession numbers and BLASTP e-values are also given for c-Myc and p53, two downstream targets of human NME1 and NME2 proteins. (XLS)  Click here for additional data file
Genes (54): ACLY, AKAP13, APEX1, ATIC, AURKA, DNM1, DYDC1, DYDC2, DYNC1H1, EPPK1, FKBP6, GORASP2, HERC3, HERC5, HERC6, HTR1B, HTR2A, ITGB1, ITGB1BP1, KIF5B, KRT18, KSR1, LYZ, MIF, MOB4, NT5C2, NTAQ1, PDIA6, POLR1C, POLR2H, PPP1R7, PPP1R8, PPP2CA, PRUNE1, PSMA2, PSMA7, RAC1, RORA, RORB, RPL38, RRAD, RUVBL2, SET, SGTA, STIP1, TBXA2R, TCHP, TERF1, TIAM1, TRIP13, UBQLN4, USP18, VIM, ZNF263

Column: pone.0015506.s005.xls-NME_Interacting_partners-Unnamed_1
Genes (6): NME1, NME2, NME3, NME4, NME5, NME7
